Gene lists read by software from the paper's tables and supplementary files (Rummagene). Names were converted to human gene symbols, whatever the organism studied; row order is not kept.

Genes (14): PARP1 TAOK2 YY1 KDR WT1 RB1 RET PIM1 ZIC1 STAT3 MMP16 SMARCA4 TP53 VEGFA
Column: ijms-21-08900.nxml--Gene_1
Caption: continually identified. An overview of quadruplex structures in these cancer-relevant genes is presented in **Table 1**  Quadruplex structures in cancer-relevant genes. Schematic representation of all quadruplex structures in cancer-relevant genes with key roles in tumorigenesis, and their topologies. “Not specified” indicates that a quadruplex structure exists but its topology is undetermined. “Mixed” indicates that both parallel and antiparallel topologies are displayedMT3-MMPMitochondrialn-MYCn-RASPARP1PDGFaPDGFRbPIM1RBRibosomalRETSMARCA4STAT3TAOK2TelomeresTERRATGFb2TP53TRF2VEGFVEGFR2WT1YY1ZIC1

Paper: PMC7734589
